Gene lists read by software from the paper's tables and supplementary files (Rummagene). Names were converted to human gene symbols, whatever the organism studied; row order is not kept.

Genes (17): AXL, EGFR, FGFR1, FGFR2, FGFR3, FGFR4, FLT1, KDR, KIT, MET, PTK7, RET, ROR1, ROR2, RYK, STYK1, TYRO3
Column: v1.xml-Table_1-RTK

Paper: PMC6918702
